Paper: PMC8460802
Source: Rummagene, which extracts columns of genes from supplementary tables. Genes are given as human symbols even where the study used another organism, and not in the table's order.

Column: 41598_2021_97909_MOESM2_ESM.xlsx-Cell_cycle_genes-Unnamed_1
Caption: Genes that had a cell cycle profile were identified using PLS regression, as described in**1**  Supplementary Information 2
Genes (1688): PIGQ, SVIL, RBM14, TACC1, SRSF4, KREMEN1, TRMT1L, PROSER2, PJA2, PRIM2, HP1BP3, SSX2IP, RRP15, GET1, PRC1, AKIRIN2, FLRT3, PTDSS1, TROAP, CNOT7, ZNF383, RFC2, TMEM209, VMA21, SEC24B, ITGB6, ICMT, NIBAN2, ETAA1, MXD3, DYRK2, TARDBP, RSBN1, EPHB3, RNF213, TMEM143, TNFSF10, PHOSPHO2, PUM3, JOSD1, ITGA6, FBXL20, MNT, FGD3, ZNF121, JPT1, ATF3, CLIP4, PRELID3B, ADAMTS1, PIM1, ELOA, GATAD1, FZD1, TFB2M, SAMD4A, PXMP4, DLGAP5, TMEM86A, ZMYND19, CXCL1, SGMS1, GART, ADAMTSL4, CKAP2, C2orf15, SRF, RRP9, PREX1, HAUS5, D2HGDH, ACSS2, IFI44, SUCLG1, SPTLC2, TAF1A, NOC3L, MYO19, CENPB, CRKL, TMEM52B, FRRS1, ARL4C, TMEM106C, ATXN2L, MKI67, ZDHHC9, PIGV, KDM4B, C2orf69, EVC2, TLE3, PTTG1, PCNX4, VAV3, PDS5A, KMT5C, THRB, ESRP1, HSP90AB1, TCTN2, GPANK1, P2RX6, MYH10, MDFIC, LGALS8, FAM161A, FZR1, FHIP1A, CMPK2, KDM2A, RAD51D, APOL3, JMJD6, GPR87, H3C13, NOL8, ATG16L2, DOP1A, VMP1, NIFK, FANCE, TMEM139, MMUT, NUB1, NRP2, RAB36, TOP1, H1-0, LURAP1L, DSCC1, KIAA0513, DNAH5, DNASE2, AP1S1, ABHD17C, BRCA1, PROM2, DDX60L, RGS3, SHC2, IMPA2, BUB3, CYB5D2, H6PD, NOP2, KIF18B, ANAPC13, THBD, LMBRD2, SLC39A6, ARHGAP11B, CARNMT1, PIN1, TEX10, FAM111A, PCMTD2, CA2, ID1, RACGAP1, CCDC9B, THNSL1, ANKRD26, ZNF551, CCNB1, WDR77, PRSS23, ZNF512B, BRD8, ZNF32, GAB1, DRC4, PTRH2, MRPL12, TIMELESS, KLF3, CCDC14, LRRC42, PNN, MYBL2, MEF2C, ANO6, MID1, UTP14A, IPO5, FNBP1L, TRIM7, TTPAL, FMN1, NRG1, LRBA, ECM2, NEK2, ATP9A, TP63, OSGEPL1, STK10, GAR1, PKMYT1, CCNA2, BTBD6, PPP6R3, PEX13, RBM25, DMRT2, FAM171B, RTN4RL1, WDR36, COQ9, HNRNPK, CDV3, CDKAL1, RRM2, EDIL3, SEC22C, PIMREG, PDP2, AP2A1, ZSCAN31, ZC3H8, BLNK, MOCS2, IPO13, CNTNAP2, SERTAD4, DCK, LYAR, TMEM116, SLC4A7, DUT, BMP4, DHX15, ZBTB24, AFG2A, NFE2L3, MATCAP1, LRTOMT, LBR, PNPLA8, SPATA18, HAUS2, TNFRSF19, SPATA7, ACTG1, DCUN1D5, PHTF1, LRRC41, DDX20, CENPL, CUL9, MET, ENDOD1, NOTCH2, TTC27, WEE1, NCAPH2, SLBP, PGBD1, MRPL36, POU2F1, PTGS2, CISD1, PAQR6, NSUN2, CHAF1A, GPRIN1, UBXN11, PLK1, INSR, MSC, PAICS, MXD4, ETS2, AJUBA, IMP4, GINS4, RFWD3, ARL4A, FASTK, GTSE1, PLAAT4, SINHCAF, DEPDC1B, AKIRIN1, PPT1, CD59, MAP2K6, KLK10, ACCS, PAN2, PMAIP1, UBXN2B, SENP8, ADH5, CDC7, USP37, SLC2A4RG, ID3, ADAMTS6, ZGRF1, ARF1, CASP8AP2, UBA2, CLASP2, SEL1L3, EID1, BMS1, C5orf34, DDX10, LYPD1, CCP110, RNF187, CCNF, CSKMT, AHCTF1, PDCD2, CYLD, RASGEF1B, MTR, KDM4A, NBPF1, ODR4, CLINT1, PIK3C2G, CCDC85C, ZNF766, CASK, IGF1R, ZBTB2, ZDHHC23, TBL1XR1, EXO1, PI4K2B, POP1, DVL2, CDCA7L, DUSP1, AGO2, VRK3, LIPG, ENOPH1, HEATR1, RADX, GMNN, IL6ST, NT5C3A, HSD3B7, SLC35C1, ZNHIT6, LHFPL6, ZNF567, CCND1, SREK1IP1, PLCG1, RCL1, FOXJ3, LYPD6B, ZNFX1, FAF1, PRRC2C, IMPACT, FST, MYO1B, TP73, FAM227A, IFT25, ZDHHC12, TBL2, DDX59, TAF7, GLUL, NOLC1, BMPER, VPS9D1, HNRNPH2, LMF1, EXT1, NOP16, KLHDC2, SLC27A2, UTP4, SURF6, CREG2, E2F2, MED10, DHX58, UHRF1, ZNF362, PELI3, KIF11, TICRR, MRS2, CDK14, CCNB2, CENPE, LAMC2, GTPBP4, CENPP, FIP1L1, EML5, ZNF480, EHF, RCOR1, PTPN18, KIFC2, WDR31, CNTROB, TFDP1, DNA2, SMIM10L1, ENKD1, MTDH, OTUD4, RFX2, CROT, FEN1, RABIF, COL18A1, UBE2G1, JUN, PSIP1, TAF1D, CGN, ULK2, CWC22, UBE2S, ADCK2, ZNF572, FIGNL1, ZNF165, KMT5B, NEURL1B, ZNF468, NAA25, POLR3A, RRM1, TUBGCP5, DGCR8, CCDC15, RING1, PGM3, NUFIP2, AP5S1, POLR1B, MED22, KLF7, PRPS2, ATP11A, FAR1, SLC44A1, UTP20, EFCAB7, CUL4A, IAH1, PHF19, NETO2, CEP55, ZNF649, MSH6, RPF2, TRAF2, PIGW, PCK2, NDUFAF4, CRTC3, FNBP4, TM7SF3, CFAP119, DUSP7, MOK, CCT6A, ZNF724, PSPH, RIMS2, PAXIP1, TMEM150A, TK1, ENTPD5, FLNB, TMBIM1, NGDN, KSR1, BUB1B, CHEK1, TNPO2, KIF20B, EEF1E1, ABHD18, TRIM13, ALG10B, NECAB3, RAD21, ZNF134, NLRX1, KHDRBS3, PASK, CENPF, KIF18A, BPNT2, S100A2, ZRANB2, CDC27, TIPE1, CKLF, ITGB3BP, EZH2, PDE4D, DENND6A, DDX24, RIN1, NUP98, NOP56, HNRNPU, DDX17, RUMY2, TUBG1, TOM1L2, KLHL27, WDR3, THSD1, RUNX1, SEC23IP, ABHD5, B3GNT9, SLC25A14, CENPA, IQCB1, E2F4, NDUFB5, BIRC5, TMEM106B, MITF, THBS1, PARP1, UBE2C, TRMU, HAUS1, ATAD5, RLF, PRNP, NUSAP1, SYT14, POLR1C, SEC31B, CCHCR1, TRIQK, H4C3, SH3TC2, POLR3K, TRIM69, AP3M1, SS18, TCERG1, NPM1, NRF1, GSS, GRPEL1, MYBL1, NIPAL3, TMX2, EAF2, LNPK, SRPK1, SHROOM3, RBM23, ANKRD33B, LRRC56, LRRC45, EPG5, OBI1, WDR90, CHORDC1, SCAF11, RPA3, COPS3, DIO2, PDXDC1, ZC3HAV1, RECQL4, MRPL50, TOMM20, NEDD9, PANK2, FAM216A, BAZ2B, ARF6, ATG4A, RAD51C, NDC80, ARHGEF10, CHAF1B, HOMER1, CYP1B1, ZBTB11, ORC1, G3BP1, MCM10, CHTF18, PWP1, GSPT1, PRAG1, ARHGAP11A, GPSM2, NCAPD2, KCTD9, PMS1, STK17A, CKAP5, LUZP1, HSF2, ZBTB14, TRANK1, WHR1, ESCO2, MCMBP, KPNA4, RTTN, SMYD3, PARP14, DDX60, APOL1, MAN2A1, HERC5, TMEM107, TRIM11, LIG1, SUN2, HSPA14, IDO1, SNX7, FANCL, RPS6KC1, TCF19, MSH3, AK7, HIC2, ELP6, POLR1E, TGFB2, SLC38A1, RNF170, NUAK2, H4C4, HERC6, DDX31, OPLAH, SLC45A3, MARCKS, CTSS, DDX21, CNNM3, ZWINT, TRAF3, CEP57, BRIP1, RNF144B, BMP2, IL1R1, ACD, EIF4EBP1, CDC42EP2, FOSB, S100PBP, LARP4B, ALG10, ABCA1, SPPL2B, OAS2, RNF138, KDR, MYC, YTHDF1, DTX3, SLC47A2, TELO2, TCFL5, BUB1, E2F3, SYNCRIP, HGSNAT, HPGD, ARL6IP6, TPM1, RARB, VPS13A, PUS7, FAM161B, ASF1B, ZNF24, CDC20, SAR1A, DHX35, GNPNAT1, HMGB3, MBOAT2, AK4, NEURL3, MITD1, C1orf174, H1-10, KIF16B, ERGIC2, RALGPS2, PCDH7, LRRCC1, RFC1, PSMC3IP, MNS1, AGAP1, ACP1, STMN1, HSDL1, ARPC5L, PLD6, IKZF2, CDC25B, VSIG10, CDCA8, HES2, KANK2, CLTRN, AGGF1, GGCT, SLC49A4, C2orf68, CORO6, RDH11, PIGX, GCNT1, GLO1, GOLT1B, PLCXD3, MRPL32, SMARCA5, SLC25A32, TOR4A, PDGFC, PPIL2, KIF22, MCM6, ZFYVE1, TCEAL8, UNG, IQGAP3, MRC2, SLFN11, CPT2, OASL, RPS6KA5, UBE2Z, LTO1, DAPK1, HSPA4, MAD2L1, SLC36A4, CDC25C, NFKBIZ, CDYL, PPAT, APOL6, PCNA, UTP3, CDH8, HK2, RBBP7, GMPS, ATF7IP, CLDN1, PIK3R4, IGFL4, LBX2, LPIN1, HNRNPA1, TENM3, SUSD1, GNL2, TEF, AMD1, TUBA1C, TPX2, WSB1, CSNK2A1, RNASEH2A, TRNT1, CACNB1, RIGI, DCLRE1B, SYNE2, CDCA3, EIF1AX, IFIT3, MRM2, HSPA1B, LIMCH1, MATR3, P4HTM, GREB1L, ENOSF1, PLA2G6, ARPC1A, PPP1R15A, ADGRL2, ATP23, SLF1, KIF2C, PSMG1, RUMY3, NUF2, PIK3R3, OTUD1, LBH, HAT1, ZNF672, CCNE1, GLMN, FGD1, RAD1, ARHGEF40, MIPEP, BORA, FANCI, RAD54L, SMYD4, WIPI1, NRBP2, CEP290, HDAC5, SDHAF3, MED13, HMCES, E2F5, CEP15, SRR, DUSP4, RAD51AP1, TRIM2, EIF3B, DNAJC1, PDP1, CCT2, POLI, TCAF1, ZNF260, MORC4, AEN, AHNAK, ZNF267, PDHX, CYTH1, DNAJA1, USP24, ANKS1A, MTHFD2, PTPN13, C21orf58, PSEN1, NDE1, BBS2, SAMD1, ENO2, SLC25A40, AKIP1, HELZ2, XRCC3, ZNF774, ARHGEF37, MGAT5, CBR4, CCDC18, ZNF140, C5, HSPH1, PSMA2, CHCHD3, HSPE1, TTC22, DIS3, HELLS, OSGIN2, ZCRB1, CLCA2, ANKRD9, IFIT2, HMGCR, CDCA5, KPNA2, RNF20, IQCC, TRNAU1AP, ABCA5, SSB, ASH2L, ACLY, TOP3A, CAB39, SYNGR2, IRS1, GADD45A, CDC6, TMEM97, KLF6, ENC1, PSME3, TSEN15, BARD1, CRY1, QTRT2, EEPD1, HGS, MDFI, CSTF2T, TIMM17A, KIF14, ARRDC4, DNAJA2, RPRD1A, PIP4K2B, EGLN2, CLN6, KIFC1, ADGRE5, EIF3M, FMNL2, SELENOI, OLR1, MFAP3L, NAT10, VANGL1, RHOB, FUBP1, PPM1D, ABHD10, LARP4, FOXN2, RUMY4, TRERF1, SLC25A1, NUP155, ARTN, REEP1, TIPIN, GGA2, RPA2, AURKA, STAT3, NMD3, RGS7, ADGRG6, NUCLEOLIN, ZNF37A, METAP1, LYSET, MARCHF9, STX3, ACACB, OSER1, SPC24, GALNT1, SPAG5, PKN3, LONP1, ZBTB1, HNRNPH3, MLLT3, CCDC86, DYNC2LI1, GALNT5, HSPA8, SLC35F2, TNFRSF10A, LIPH, PKNOX1, SMTN, WDR7, ZNF586, MYLK, SFR1, INTS6L, SLFN5, TRIM35, SGO2, SMARCA2, SLC22A23, FANCG, TXLNG, HMGN1, ZNF473, PDCD11, KHNYN, UBE2Q2, SH2D3A, SPIDR, EXOSC9, MPP7, RABGGTB, PPP1CC, MAT2A, RIOX2, ACADM, SELENOS, C2CD3, CCND2, POLR3E, SPSB1, ESPL1, MFAP1, NDC1, MPP1, RAB27A, KIF23, RASSF3, DCAF13, TG, H2AC21, MND1, AHNAK2, NNT, HMGB2, POLA1, SET, ZNF90, TIMM21, OSBPL5, CDC25A, TMED8, NTN4, STK36, EFNB1, DUSP10, CPLANE1, RAB3IP, GALE, WDPCP, LRRFIP1, RBBP8, RIBC2, GLS, TCIRG1, ZNF28, PRPF4, RPL13A, HYCC1, PALMD, ABCF2, TTC12, H3C4, SLC39A10, SEMA5A, MZT1, CNTRL, VCL, GALNT12, NOP58, SON, KLHL18, EPHB6, ANKRD36, RFC3, SIVA1, HEY1, ACOT11, MAST4, FBXL17, AKAP8, TRMT13, ALDH1A3, INPP4A, HNRNPH1, ST6GALNAC5, POGLUT3, TMCC2, RNASEH2B, CNBP, UTP6, INTS1, GPRC5A, MEX3D, ST6GALNAC2, SVIP, LRATD1, ADCY3, TPCN2, NCAPG2, C2orf92, MASTL, KCNK5, DPY19L1, KIF20A, NUMB, LRAT, LCA5, DNAJC6, ZMAT3, CDK4, GATA6, CCDC144A, SYPL1, POLD3, C7orf57, TRIM59, JADE2, GK5, HILPDA, NUDT4, PTPRS, ZFP90, GPR19, TASOR2, ZYG11B, RAD51, IMMP2L, CAPN7, FOS, IGF2BP3, DYNC2I2, PDCD10, PLEKHA5, NUP37, MCM8, ACAP2, TACC3, GRHL3, STX2, AMIGO2, ARCN1, RND3, LYST, TRIM37, PPM1H, CDKN2C, ARID5B, PRPS1, NCAPD3, IFIH1, SKP2, CARD10, RO60, RTKN2, COA4, CDK5, HSD17B4, CCNE2, FILIP1L, CDCA2, DENND5B, PRIM1, TMX4, POMP, PPFIBP2, MAK16, CEP78, EML6, WDR76, CDC45, CCNL2, RAB33B, NIT1, MLH1, PRPF38A, RCCD1, CLEC2B, ARHGAP42, TCTN1, TCP11L2, ODF2, IGSF3, ST6GALNAC6, ZNF770, PAXBP1, BIRC3, APOO, TK2, SLC25A22, SEC62, NCOA7, ZNF367, MCM4, RNF166, STIL, SORL1, CDCA7, STK17B, HJURP, CALM2, SLC31A1, HSPD1, AURKB, CENPH, PLK2, CREBL2, NAMPT, RBMXL1, PER3, AFAP1, IGSF8, EXOSC2, MRPL24, ZNF202, ZNF217, POLR1G, PLD1, SLC39A7, ANLN, CREBZF, RBM47, NR2C2AP, POLD1, GEMIN5, NUP153, USP7, IFIT1, SMAGP, MRTO4, ZSCAN16, TOM1L1, MCM3, CFLAR, PDCD4, TSR1, CENPQ, DTL, GDPD2, LACTB2, RIBC1, ASTE1, FBXO4, TOP2A, ZNF354C, LLPH, TOPORS, DMXL2, DSEL, CENPM, POLR1F, UBR7, KATNAL1, AKAP12, TMEM259, CCDC171, TULP3, RECQL, ZNF92, DST, PARP12, GNB1L, BRI3BP, PSRC1, RRS1, DNMT3B, HSP90B1, RAB30, EDN1, ANO9, FANCA, DONSON, ECT2, CHD1, ELAVL2, NDUFA6, U2SURP, AFG3L2, HKDC1, BRIX1, KBTBD2, SLC25A36, TM4SF1, SLC9A8, PRMT5, NAA15, ARHGAP19, HMMR, KNL1, TMEM38B, MAP3K12, SZT2, XAF1, PIDD1, TUBB, KAZALD1, ABCB10, VKORC1, INCENP, CSTF3, PER2, CENPK, YEATS4, BMP3, ARHGEF28, IER3IP1, SLC16A1, E2F1, EIF4A1, KLHL15, PLXNB1, POMGNT1, MORN1, B3GALT4, FBXO45, PLEKHA1, PLIN3, ALDH3A2, CENPI, TFRC, RHNO1, DNAJC2, CORO2A, AASDHPPT, CARHSP1, LAMA5, ARHGEF39, NUP35, LARP1, RHOBTB3, ORC6, RSAD2, USP3, CKS2, NPDC1, CLOCK, RSL1D1, PCLAF, AP5M1, CEBPZ, RHBDF1, MTRR, ZBTB10, DNAJC9, KIF26A, CAPN15, PRXL2A, PCF11, LPCAT1, PGBD2, NR1D1, TNFRSF21, CYRIA, CLCC1, ELAC1, AXIN1, GBE1, NAE1, TLR6, SH3PXD2A, CDK2, ZMYND8, TMEM64, DNAJC25, CCDC71L, EIF3A, ZNF143, ACO2, ASAP2, KMO, PAFAH2, UBE2E1, TRIO, MEX3A, SCLT1, GINS2, GRB10, SNW1, SLC37A4, PLK3, MCM2, TRMT61A, PRR11, EME1, ARRDC3, XDH, PPP2R2B, C1D, SNX16, CTH, DDX3X, SYNM, MYB, TEAD4, SYT1, G2E3, DNASE1, SMAD3, DBF4, PTPRR, RNF145, SLC52A1, CLMN, GRSF1, TINAGL1, ADAT1, NUAK1, ACTR1B, PUS10, PCSK5, ARHGEF16, KLHL13, STIP1, MTHFR, HSDL2, ARL13B, CREB3L4, RFC5, CNTN1, POLE2, CDK8, TTC21B, CDT1, CLSPN, CDC42BPG, PES1, SPART, TMEM154, POLH, IGFBP3, CCDC85B, HEG1, SMIM19, HS1BP3, NR1D2, SEPSECS, ZNF263, C1orf35, DDX11, DCTPP1, SDAD1, CEP19, ECI1, FOXA1, CD44, PROCR, MBNL2, PAWR, C1GALT1, MGAT2, KLHL22, VPS25, EVI5, KDM5B, LAD1, THEM6, SYTL1, ORAI3, DNAL1, ATXN7L3B, SACK1D, ZNF12, SERPINH1, URB2, GNAQ, CDKN1B, SNX10, SAPCD2, LTBR, RNF26, OSR2, TCEAL9, EIF4A2, C1orf116, SBNO1, CCNY, DEPDC1, GAS6, KAT2B, UFD1, TNIK, SPAG9, ZBTB21, PPP4R3A, CDKN3, UBQLN1, GABRE, UBAC1, HACD3, MAD2L2, TRIM6, ORC3, GRIN2A, LMF2, SLC7A11, TIGD3, PNO1, TNPO1, TMEM167A, DNAAF9, WLS, SAXO6, SLC2A11, MAP4K4, CAND1, FKBP4, ATRAID, SLX4IP, KLHL21, GNL3, ABCA7, STRBP, MPHOSPH10, ATG3, STPG1, EIF2AK3, H1-1, HDAC2, GAS2L3, UFM1, RMI2, PLPP3, CDKN2B, XRCC2, TES, JAG1, ADAM19, GLCCI1, IRAK4, CCDC137, TXNIP, S100A14, E2F7, PHF23, ASPM, SACK1A, TARBP1, TTK, SYT16, NUDT7, TXNRD3, MBD4, MCM9, LSM6, HYLS1, MSANTD3, PLXDC2, SLC7A6, C1orf21, EVI5L, RABEPK, MCM7, ANK1, RNF141, DERA, RMND5B, ARHGAP18, SCCPDH, GON7, DKC1, ABCA13, ALS2CL, INPP4B, DPYSL2, ISOC1, ZNF207, FAM111B, MCM5, ZNF587B, NASP, CDR2, IFT22, TFEC, ZNF141, POLA2, EGLN1, DNAJC7, NLRC5, EIF3J, DZIP3, TMOD3, ZNF525, KNTC1, MMS22L, IRF1, RETREG1, DENND11, MSH2, CENPU, DCLRE1A, TMCC3, CYB561A3, KLF5, RPIA, AP1S3, PCDH1, RMND1, BNC1, PWWP3B, PRIMPOL, HSPA5, ESRP2, HSPA1A, ANKRA2, SLC1A4, ATP1B1, METAP2, DSN1, USP1, TUBB4B, RGS5, RBBP4, SLC25A11, AHSA1, BLM, PSAT1, WDHD1, EIF4G2, RASGRF1, SDHD, DDX18, CCNG2, MANEA, RALGPS1, POLE, CPA4, PBX1, TUG1, CDK1, POLR2B, TTLL5, ALKBH2, C19orf25, OSCP1, CBX3, ABCE1, CYP24A1, ABHD12, IER5L, RFC4, MPZL1, NAA50, THYN1, ZC2HC1A, GCLC, KAT5, GPX8, OSBPL7, COA7, CEP131, ZC3H15, VPS13C, SAMD9, CKAP2L, PIF1, ESF1, ZNF426, JUND, GULP1, MZT2B, DYNLL1, IRAK1BP1, BCCIP, GPAA1, EFHC1, ATM, DHX36, KIF4A, ISG15, ANO8, UQCRC1, ABCA12, TBC1D8, NPAT, PCED1A, MROH1, SNAP29, MAP3K6, UFL1, SUPT7L, GBP4, ATAD2, FASTKD3, TEX30, LNX1, ISG20, H2AX, WWC3, KNSTRN, WDR43, UBC, ANK3, ARL6IP1, E2F8, PNLIPRP3, C9orf72, CREB1, TEDC2, PMM1, YWHAZ, UBALD2, PNRC1, PUM1, CEMIP2, OCRL
